Paper: PMC11135151 (part 2 of 4)
Gene lists read by software from the paper's tables and supplementary files (Rummagene). Names were converted to human gene symbols, whatever the organism studied; row order is not kept.

Column: BTM2-9-e10519-s007.xlsx-U937_A549_Vs_U937_Media1-gene_name
Genes (2468): AARS1, AARSD1, ABCA2, ABCB7, ABCB8, ABCC10, ABCC4, ABCD1, ABHD11, ABHD17A, ABHD4, ABHD6, ABI1, ABLIM1, ABRAXAS1, ACAA2, ACADM, ACADSB, ACAP3, ACAT1, ACOT13, ACSF2, ACSL5, ACSS1, ACTA2, ACTB, ACVR1, ACVRL1, ACYP2, ADA, ADAM15, ADAM17, ADAM8, ADAMTS14, ADAMTSL4, ADAT1, ADCK5, ADCY4, ADD3, ADGRA3, ADGRB1, ADGRE2, ADGRL1, ADH5, ADIPOR1, ADRB2, ADRM1, AEN, AFF2, AFMID, AGAP6, AGO4, AGRN, AGTPBP1, AHCY, AIDA, AIMP1, AK6, AKAP8, AKR1A1, AKR7L, AKT3, ALCAM, ALDH16A1, ALDH3A2, ALDH6A1, ALDH9A1, ALG1, ALG2, ALOX5AP, AMDHD2, AMH, ANAPC16, ANAPC2, ANK2, ANKDD1A, ANKMY1, ANKMY2, ANKRD13D, ANKRD27, ANKRD36, ANKRD36B, ANKRD36C, ANKRD46, ANLN, ANO10, ANO6, ANO8, ANP32B, ANXA1, ANXA2R, ANXA5, ANXA7, AOAH, AP3S1, AP5B1, AP5S1, AP5Z1, APAF1, APBB1IP, APLP2, APMAP, APPBP2, APPL1, ARCN1, ARF4, ARFGAP1, ARFGAP2, ARFGEF1, ARGLU1, ARHGAP12, ARHGAP15, ARHGAP18, ARHGAP4, ARHGDIA, ARHGEF1, ARHGEF19, ARHGEF3, ARHGEF7, ARID1B, ARID4B, ARIH1, ARK2C, ARL1, ARL14EP, ARL17A, ARL3, ARL6IP1, ARL6IP5, ARMC10, ARMC5, ARMCX5, ARNT, ARPC3, ASAH1, ASB1, ASB6, ASB8, ASL, ASPNAT, ASPSCR1, ASS1, ASTE1, ATAD1, ATAD2B, ATAD3A, ATAD3B, ATF2, ATG2A, ATG3, ATG4B, ATG4C, ATG5, ATP10D, ATP11A, ATP11B, ATP13A1, ATP2A1, ATP2B4, ATP2C1, ATP5F1C, ATP5F1E, ATP5MC2, ATP5MG, ATP5MJ, ATP5PB, ATP5PD, ATP6V0E1, ATP6V1B2, ATP6V1D, ATP6V1E1, ATP8B2, ATP9A, ATRAID, ATXN10, ATXN1L, ATXN2, AURKA, AURKB, B2M, B3GALT6, B4GALT4, BACH1, BAHCC1, BARX1, BATF, BBS12, BCL10, BCL2, BCL2L13, BCLAF1, BCOR, BCORL1, BEND3, BEND6, BET1, BHLHE40, BHLHE41, BICDL1, BIRC2, BIRC5, BLOC1S5, BMF, BMPR2, BOD1, BOP1, BORCS6, BORCS8, BRAF, BRAT1, BRD7, BRD8, BRD9, BRK1, BRME1, BRPF1, BRWD3, BST2, BTBD10, BTD, BTF3, BTG1, BTK, BTN3A2, BUB1, BUD31, BYSL, C11orf68, C12orf75, C14orf119, C19orf38, C1orf159, C1orf21, C2, C22orf39, C2CD5, C2orf42, C2orf72, C2orf76, C2orf92, C5, C6orf47, C8G, C9orf40, C9orf85, CA11, CAB39L, CACNA1A, CACNA2D4, CACNB3, CACTIN, CALCOCO2, CALM2, CAMLG, CANX, CAPN15, CAPRIN2, CARD9, CARS1, CASP3, CASP4, CAST, CAT, CATSPER2, CBLB, CBX6, CBX8, CCDC117, CCDC121, CCDC144A, CCDC150, CCDC167, CCDC174, CCDC25, CCDC28A, CCDC57, CCDC6, CCDC71, CCDC77, CCDC78, CCDC86, CCDC88B, CCDC9B, CCL2, CCNA2, CCNB1, CCNB1IP1, CCNB2, CCND3, CCNDBP1, CCNE1, CCNG1, CCNG2, CCNI, CCNJ, CCPG1, CCSAP, CCT4, CD109, CD244, CD300C, CD4, CD44, CD48, CD53, CD55, CD74, CD79A, CDADC1, CDC14B, CDC25B, CDC26, CDC42EP3, CDC45, CDC5L, CDC6, CDCA2, CDCA4, CDK1, CDK10, CDK12, CDK14, CDK19, CDK5, CDK7, CDK8, CDKN1B, CDKN2AIP, CDKN3, CDS2, CEBPG, CELSR3, CENATAC, CENPA, CEP120, CEP152, CEP20, CEP55, CEP57, CEP57L1, CEP63, CEP83, CEPT1, CERKL, CERS2, CES1, CETN3, CFAP36, CFAP410, CFAP44, CFAP92, CFDP1, CHAF1A, CHAF1B, CHD5, CHERP, CHKA, CHMP5, CHMP6, CHORDC1, CHP1, CHPF2, CHST12, CHTF18, CHURC1, CIAO2A, CIITA, CIRBP, CIRSR, CISD2, CITED2, CKAP2, CKAP5, CKS1B, CKS2, CLASP2, CLASRP, CLCF1, CLCN3, CLDND1, CLEC12A, CLEC12B, CLEC1B, CLIC2, CLIC4, CLINT1, CLIP2, CLK1, CLK4, CLN6, CLNS1A, CLSPN, CLSTN3, CLTA, CLU, CLUH, CLYBL, CNEP1R1, CNIH1, CNIH4, CNNM2, CNOT10, CNOT12, CNOT6, CNPY3, CNTNAP4, COA8, COG2, COG3, COG6, COL9A2, COL9A3, COMMD3, COMMD4, COMMD6, COMMD7, COP1, COPB1, COPB2, COPS4, COPS5, COPZ1, COQ4, COQ5, CORO6, COX7A2, COX7A2L, COX7C, CPAMD8, CPD, CPNE2, CPNE5, CPNE7, CPNE8, CPOX, CPQ, CPS1, CPSF6, CPVL, CPXM1, CRBN, CREB1, CREB3L2, CREB3L4, CREBL2, CREBRF, CREG1, CRIPT, CRK, CRLF3, CRNKL1, CROCC, CRTAP, CRYL1, CSDE1, CSNK1G1, CSNK1G3, CSNK2A2, CSPG4, CST3, CST7, CSTA, CSTF2T, CTBP2, CTBS, CTC1, CTDNEP1, CTDP1, CTDSP2, CTPS1, CTSB, CTSG, CTSH, CTSS, CTXND1, CUL4B, CUX1, CWC27, CWF19L2, CXCL8, CXorf65, CYBB, CYBC1, CYBRD1, CYP27B1, CYTH3, CYTH4, CYTL1, D2HGDH, DAD1, DARS1, DAZAP1, DBN1, DBNL, DBP, DBT, DCAF11, DCAF12, DCAF16, DCAF6, DCAF7, DCP2, DCTN2, DDA1, DDIT4, DDX11, DDX21, DDX28, DDX39B, DDX49, DDX5, DDX50, DDX51, DDX56, DDX59, DECR1, DENND3, DENND4B, DENND4C, DENR, DEPDC1B, DERL3, DGCR8, DGKQ, DHODH, DHRS7, DHX33, DIAPH2, DIDO1, DISC1, DISP1, DISP2, DLG1, DLG4, DLGAP5, DLX1, DMAC2, DMAP1, DMTF1, DNAH1, DNAJA1, DNAJB1, DNAJB2, DNAJB9, DNAJC1, DNAJC11, DNAJC19, DNAJC21, DNAJC5B, DNASE2, DNM1, DNMT1, DOCK11, DOCK8, DOCK9, DOK3, DORIP1, DPH1, DPH2, DPH5, DPP3, DPY30, DPYD, DRAM2, DRG1, DSTN, DTX3L, DUS1L, DUS3L, DUSP10, DUSP16, DUSP2, DUSP3, DUSP4, DUSP6, DYM, DYNC1I2, DYNLRB1, DYNLT1, E2F1, E2F2, E2F3, E4F1, EBLN2, EBPL, ECHDC1, ECI2, ECPAS, ECSIT, EDEM1, EEF1A1, EEF1B2, EFL1, EGLN2, EGR1, EGR3, EHD4, EIF1, EIF1B, EIF2A, EIF2AK3, EIF2B2, EIF2D, EIF2S2, EIF2S3, EIF3A, EIF3D, EIF3E, EIF3F, EIF3H, EIF3L, EIF4A1, EIF4A2, EIF4B, EIF4E3, EIF4G1, ELFN2, ELL, ELMO1, ELOVL5, EMC7, EME2, EML6, ENOSF1, ENTR1, EOGT, EP400, EPB41, EPG5, EPM2AIP1, EPS15, ERAP1, ERF, ERG28, ERGIC3, ERICH1, ERLEC1, ERMN, ERMP1, ERN1, ERP29, ERP44, ESCO1, ESD, ESYT3, ETFA, ETFDH, ETNK1, ETV4, ETV5, EVI2A, EVI2B, EWSR1, EXOC2, EXOC4, EXOG, EXOSC2, EXOSC4, EXOSC6, EXT2, EYA3, F11R, F13A1, F2RL3, F8, FAAP100, FAAP20, FAF1, FAM120C, FAM124A, FAM220A, FAM229A, FAM53B, FAM86B1, FANCA, FANCD2, FASN, FASTK, FBXL4, FBXL6, FBXO10, FBXO34, FBXO41, FBXO5, FBXO8, FBXO9, FBXW8, FCAR, FCGR2A, FCGRT, FCHSD2, FDFT1, FERMT1, FGD6, FGFRL1, FHIP2B, FIG4, FIGNL1, FKBP11, FKBP7, FLI1, FLNA, FLOT1, FNBP1, FNDC3A, FNDC3B, FNIP2, FNTA, FOS, FOSB, FOSL1, FOSL2, FOXK2, FOXN3, FOXO3, FOXO4, FOXRED1, FOXRED2, FRAT2, FRRS1, FUBP1, FUCA1, FUS, FUT4, FUT8, FXR1, FYN, FYTTD1, G2E3, GAB1, GAB2, GAB3, GABARAPL2, GAK, GALK2, GALNT10, GALNT3, GAS6, GATD1, GCC1, GDE1, GDI2, GDPD3, GEMIN2, GEN1, GET1, GFI1, GGA1, GGNBP2, GGT1, GID4, GIGYF1, GIMAP2, GIMAP6, GINS4, GIPR, GJB2, GK5, GKAP1, GLB1, GLG1, GLI4, GLRX, GMCL1, GMFG, GMIP, GMPR2, GNA13, GNAS, GNL2, GNL3L, GNPAT, GNPTAB, GNS, GOLGA4, GOLGA6L7, GOLGA7, GOLGA7B, GOLGA8J, GOLGA8K, GOLGA8Q, GOLGA8S, GOLPH3L, GP1BA, GPATCH2, GPATCH4, GPBP1, GPBP1L1, GPC2, GPCPD1, GPN1, GPNMB, GPR107, GPR132, GPR180, GPRIN3, GPSM2, GPX1, GRAMD4, GRIN2C, GRIP1, GRWD1, GSDMD, GSE1, GTF2B, GTF2E2, GTF2F2, GTF3C4, GTPBP3, GYG1, GYPC, H1-0, H2AC6, H2BC21, H3-3A, HACD4, HADH, HADHA, HADHB, HAUS4, HAUS5, HAUS7, HBP1, HCFC1, HCFC2, HCK, HDAC2, HDAC5, HDAC8, HDLBP, HEATR1, HEBP1, HELB, HELLS, HEMK2, HERC4, HERC5, HERPUD1, HERPUD2, HEXA, HEXB, HGS, HHEX, HIBADH, HIGD2A, HINT1, HINT3, HIPK1, HLA-A, HLA-B, HLA-C, HLA-DOB, HLA-E, HLF, HMG20A, HMGB2, HMGCL, HMGCR, HMMR, HNMT, HNRNPC, HNRNPDL, HOXA11, HOXA13, HPF1, HPS3, HRAS, HS3ST2, HSD17B11, HSD17B4, HSF4, HSH2D, HSP90B1, HSPA12B, HSPA1B, HSPA8, HTATIP2, HTR2B, HTRA4, HUS1, HYLS1, IARS1, IBA57, ID2, IDH1, IER2, IER5, IFI16, IFI6, IFIH1, IFIT1, IFNGR2, IFT46, IFT74, IFTAP, IGBP1, IGFBP7, IGIP, IGLL1, IK, IKBKB, IKBKE, IKBKG, IL10RA, IL10RB, IL11RA, IL13RA1, IL16, IL17RA, IL17RE, IL18, IL18BP, IL27RA, IL2RB, IL2RG, IL6R, ILRUN, IMPDH2, INAVA, INF2, ING1, ING4, INKA2, INPP5E, INSIG1, INTS10, INTS13, INTS6, INTS8, INVS, IPO7, IQCE, IQGAP2, IRAG2, IRAK2, IRF2, IRF2BP1, IRS2, ISCA2, ISG20L2, ISYNA1, ITFG1, ITGAD, ITGAX, ITGB1, ITM2B, ITM2C, ITPKB, ITPKC, ITPR3, ITPRID2, ITPRIP, JADE3, JAK1, JAK2, JAZF1, JDP2, JMJD4, JMJD7-PLA2G4B, JMY, JUN, JUNB, JUND, KANK1, KAT14, KAT2A, KAT2B, KAZALD1, KBTBD7, KCMF1, KCNAB3, KCNC4, KCNE3, KCNQ1, KCP, KCTD1, KCTD21, KCTD7, KDELR1, KDELR2, KDM1B, KDM5B, KEL, KGD4, KHNYN, KIAA0319L, KIF15, KIF18A, KIF20A, KIF26B, KIF4A, KIFBP, KIFC2, KIFC3, KIZ, KLHL12, KLHL17, KLHL18, KLHL2, KLHL24, KLHL5, KLHL6, KMT5B, KNTC1, KPNA4, KRABD3, KRCC1, KRI1, KRTCAP2, KTN1, KYAT1, LACC1, LACTB, LACTB2, LAMP2, LAPTM4A, LASP1NB, LCMT1, LCMT2, LDAF1, LDAH, LDHB, LEMD2, LEO1, LEPR, LEPROTL1, LETM1, LETMD1, LGALS12, LHPP, LIAS, LIG1, LIMA1, LIN54, LINS1, LIPA, LITAF, LIX1L, LMAN2L, LMBRD1, LMF2, LMO7, LNX2, LRIF1, LRMDA, LRP10, LRP11, LRP8, LRRC14, LRRC18, LRRC3, LRRC45, LRRC8D, LRRCC1, LRRFIP1, LRRFIP2, LSG1, LSM2, LSM3, LSP1, LSS, LTA4H, LTAP1, LTB4R, LTB4R2, LTBP4, LTO1, LTV1, LUC7L2, LY6G5B, LZTS1, MAEA, MAFF, MAFK, MAGED1, MAGED2, MAK16, MAN2A1, MAN2C1, MANBA, MAP1S, MAP2K5, MAP3K20, MAP3K4, MAP3K5, MAP3K6, MAP4K4, MAP4K5, MAPK14, MARF1, MARK3, MARK4, MARS2, MAS1, MASP2, MAST1, MAT2A, MAT2B, MATR3, MBNL2, MBTPS1, MC1R, MCCC1, MCEE, MCM3, MCM4, MCM5, MCM7, MCOLN1, MCTP2, MCTS1, MCUB, MDC1, MDH1, MDM2, MEA1, MEAF6, MED14, MED21, MED22, MED28, MED8, MEF2D, MERTK, METTL1, METTL14, METTL6, METTL9, MEX3B, MEX3C, MFAP1, MFAP4, MFF, MFSD1, MFSD2A, MGAT4A, MGME1, MGRN1, MGST1, MGST2, MGST3, MICA, MICAL1, MICB, MIDEAS, MIEF1, MIMS2, MITD1, MKRN1, MKRN2, MLLT3, MLLT6, MMADHC, MMP14, MMP2, MMP25, MMUT, MNAT1, MND1, MNMIP1, MNT, MOAP1, MOB3A, MOCS3, MORC3, MORF4L1, MOSPD2, MOSPD3, MPP7, MPZL1, MR1, MRNIP, MROH1, MRPL10, MRPL18, MRPL33, MRPL38, MRPL4, MRPL45, MRPL55, MRPL9, MRPS14, MRPS17, MRTO4, MS4A3, MS4A7, MSH3, MSL3, MSMO1, MSRB2, MSRB3, MSTO1, MT-CO1, MT-CO2, MT-CO3, MT-CYB, MT-ND3, MT-ND4, MT-ND5, MT-ND6, MTA3, MTFR1, MTG1, MTHFD2, MTIF2, MTIF3, MTMR12, MTSS1, MUC19, MXI1, MYB, MYBBP1A, MYC, MYH7B, MYL5, MYL6B, MYNN, MYO19, MYO7A, MYO7B, MYO9B, MYORG, MYRF, MYSM1, MZF1, NAA60, NAB2, NABP1, NACA, NADSYN1, NAP1L1, NARS1, NBAS, NBDY, NBEAL2, NBPF15, NBR1, NCAPD2, NCDN, NCF4, NCK1, NCLN, NCOA5, NCOA6, NCR3LG1, NDC80, NDE1, NDFIP1, NDOR1, NDRG3, NDUFA1, NDUFA11, NDUFA12, NDUFAF2, NDUFB4, NDUFB5, NDUFS2, NDUFS4, NDUFV2, NEGR1, NEIL3, NEK2, NEK7, NEK8, NELFCD, NEO1, NEURL1B, NEURL4, NFATC2IP, NFE2, NFE2L2, NFIL3, NFKB1, NFKBID, NFKBIL1, NFRKB, NFU1, NGLY1, NINL, NIP7, NIPAL3, NIPSNAP2, NIPSNAP3A, NISCH, NKAP, NKG7, NLK, NLRC5, NLRP1, NMI, NMT2, NNT, NOA1, NOC2L, NOC4L, NOG, NOL6, NOLC1, NOM1, NOP2, NOP53, NOP56, NOTCH1, NOXA1, NPC2, NPIPB15, NPIPB4, NPIPB5, NPM1, NR1D2, NR3C1, NR4A1, NRBP1, NRBP2, NRDC, NREP, NRP2, NRROS, NSA2, NSF, NSMCE1, NSMCE2, NSMF, NSUN2, NSUN5, NT5DC2, NT5DC3, NTAN1, NTNG2, NUB1, NUCB2, NUDT8, NUDT9, NUMA1, NUMBL, NUPR1, NXF1, NXN, NXT2, OARD1, OAS3, OGFR, OLA1, OMA1, OPLAH, OPTN, OS9, OSBP, OSBPL1A, OSER1, OSGEPL1, OST4, OSTC, OSTF1, OSTM1, OTUD1, OTUD3, OXA1L, P2RX1, P2RX7, P2RY11, P2RY2, PABIR2, PABPC1, PAFAH2, PAIP1, PAIP2, PAK1, PAM, PAM16, PANK1, PAPLN, PAPSS1, PAQR8, PARP10, PARP16, PASK, PBX3, PBXIP1, PCBD1, PCBP2, PCCA, PCCB, PCGF1, PCM1, PCMTD1, PCNP, PCNT, PCNX3, PCSK7, PCTP, PCYOX1, PDCD10, PDCD4, PDCD7, PDE12, PDE4B, PDE4D, PDE4DIP, PDE6G, PDIA6, PDK1, PDLIM7, PDS5A, PDXDC1, PDZD11, PDZD7, PDZD8, PEF1, PELP1, PER1, PER2, PEX12, PEX6, PFAS, PFDN5, PFKFB3, PFKL, PGBD2, PGBD4, PGBD5, PGP, PHACTR4, PHAF1, PHF20, PHF21A, PHF3, PHGDH, PHKB, PHKG2, PHRF1, PHYH, PIAS1, PIBF1, PIDD1, PIEZO1, PIGC, PIGK, PIGL, PIGP, PIGQ, PIGU, PIGW, PIK3CG, PIK3IP1, PIK3R1, PIM1, PIN4, PIP4P2, PIP5K1B, PIR, PITPNC1, PKD1, PKD2, PKM, PKMYT1, PKN1, PLA2G15, PLA2G4A, PLAUR, PLCB2, PLCG2, PLD1, PLD6, PLEC, PLEK, PLEKHF2, PLEKHG2, PLEKHN1, PLIN4, PLK3, PLOD1, PLOD3, PLPBP, PLXNB1, PLXNB3, PM20D2, PML, PMPCB, PNISR, PNPLA8, PNRC1, PNRC2, POC1A, POC5, POLB, POLDIP3, POLE, POLE2, POLK, POLR1A, POLR1D, POLR2A, POLR2G, POLR3GL, POLR3H, POM121, POP1, POU2F2, PPA1, PPARG, PPARGC1A, PPARGC1B, PPCDC, PPIC, PPID, PPIF, PPIL2, PPIL4, PPM1D, PPM1H, PPM1K, PPP1CC, PPP1R15A, PPP1R16A, PPP1R18, PPP1R21, PPP1R3B, PPP1R7, PPP2CB, PPP2R5A, PPP2R5C, PPP2R5D, PPP4R3B, PPRC1, PPT1, PPWD1, PQBP1, PRAM1, PRCP, PRDM8, PRDX5, PREPL, PRKAG1, PRKAR1A, PRKCE, PRKDC, PRKRA, PRMT2, PRMT6, PRMT7, PROCR, PROSER3, PRPSAP2, PRR11, PRR22, PRR3, PRRC2C, PRRG4, PRRT4, PRSS53, PSAP, PSD4, PSEN1, PSMB5, PSMB9, PSMC6, PSMD10, PSME1, PSMG2, PSMG3, PSMG4, PSPH, PSPN, PSRC1, PSTPIP2, PTGR3, PTP4A3, PTPN12, PTPN2, PTPN22, PTPN3, PTPN7, PTPRA, PTPRE, PTPRF, PTTG1, PTTG1IP, PUF60, PUM2, PURA, PUS1, PUS7, PXK, PYCR3, QPRT, QRSL1, QSOX2, QTRT1, QTRT2, RAB11A, RAB13, RAB17, RAB23, RAB32, RAB33B, RAB3D, RAB3GAP1, RAB3GAP2, RAB44, RAB4A, RAB5B, RAB6A, RAB7B, RABEP1, RABGAP1, RAC1, RACGAP1, RACK1, RAD51D, RAD9A, RAI1, RALA, RALB, RALBP1, RALGDS, RAP1A, RAP1GDS1, RAP2A, RAPGEFL1, RARA, RARG, RASGRP2, RAVER1, RB1CC1, RBBP5, RBBP6, RBM12, RBM19, RBM22, RBM28, RBM3, RBM38, RBM48, RBM7, RBMX2, RBP5, RBX1, RCAN1, RCBTB1, RCC1, RCL1, RCN1, RCSD1, RDX, RECK, RECQL4, REEP5, RELA, RELT, REPS2, REST, RETREG2, RETREG3, REX1BD, REXO1, RFC1, RFFL, RFT1, RFWD3, RFX3, RFX8, RGS10, RGS16, RGS18, RGS2, RHBDD3, RHOT1, RHOT2, RHPN1, RIC8B, RIMKLB, RIOX1, RIPK3, RIT1, RNASE3, RNASEH2B, RNASEL, RNF111, RNF113A, RNF114, RNF122, RNF126, RNF13, RNF130, RNF135, RNF144A, RNF166, RNF170, RNF181, RNF19A, RNF19B, RNF20, RNF38, ROCK1, RORB, RPAP3, RPE, RPF2, RPGR, RPL10, RPL10A, RPL11, RPL12, RPL13, RPL13A, RPL14, RPL15, RPL18A, RPL19, RPL21, RPL22, RPL23, RPL23A, RPL24, RPL26, RPL27, RPL27A, RPL29, RPL3, RPL30, RPL31, RPL32, RPL34, RPL35, RPL35A, RPL36A, RPL36AL, RPL37, RPL37A, RPL38, RPL39, RPL4, RPL41, RPL5, RPL6, RPL7, RPL7A, RPL9, RPLP0, RPLP1, RPS10, RPS11, RPS12, RPS13, RPS14, RPS15A, RPS16, RPS17, RPS18, RPS19, RPS2, RPS20, RPS23, RPS24, RPS25, RPS26, RPS27, RPS27A, RPS28, RPS29, RPS3, RPS3A, RPS4X, RPS5, RPS6, RPS7, RPS8, RPS9, RPSA, RPUSD4, RRAGD, RRM2, RRP1, RRP12, RRP7A, RRS1, RSBN1, RSKR, RSL1D1, RSL24D1, RSRC2, RSRP1, RTCA, RTF2, RTL10, RTL6, RTN3, RTRAF, RUFY1, RUMY1, RWDD1, S100A10, S100A4, S100PBP, S1PR3, SACK1D, SACK1G, SACS, SAMD10, SAMTOR, SAP18, SAP30L, SAPCD1, SARAF, SAT1, SAT2, SCAF4, SCAF8, SCAPER, SCARB1, SCARB2, SCCPDH, SCD5, SCLT1, SCMH1, SCP2, SCPEP1, SCRIB, SCYL2, SDC4, SDCCAG8, SDE2, SDF2, SEC11A, SEC14L1, SEC16A, SEC23A, SEC24A, SEC31A, SEC63, SELENOF, SELENOI, SELENOO, SELL, SELPLG, SEMA4C, SENP7, SEPTIN7, SERF2, SERINC1, SERINC3, SERINC5, SERP1, SERPINA1, SERPINB6, SERPINI1, SERTAD3, SESN1, SESN3, SETD1A, SETD1B, SETD2, SETDB2, SEZ6L2, SF1, SFI1, SFPQ, SFSWAP, SFXN2, SGF29, SGK1, SGSM2, SH2B3, SH3BGRL, SH3BP2, SH3GLB1, SH3KBP1, SH3PXD2A, SH3RF3, SH3TC1, SHISA2, SHOX2, SIAE, SIRT1, SIRT2, SIRT4, SIRT6, SIRT7, SIVA1, SKIC2, SLA, SLC12A9, SLC16A3, SLC16A6, SLC17A5, SLC17A9, SLC19A1, SLC1A3, SLC22A4, SLC23A2, SLC25A13, SLC25A16, SLC25A22, SLC25A26, SLC25A28, SLC25A29, SLC25A3, SLC25A30, SLC25A35, SLC25A38, SLC25A43, SLC26A9, SLC29A1, SLC29A2, SLC2A1, SLC2A3, SLC35A1, SLC35A5, SLC35E3, SLC39A11, SLC39A4, SLC40A1, SLC43A3, SLC44A1, SLC49A3, SLC5A6, SLC6A6, SLC75A1, SLC7A11, SLC7A5, SLC7A6, SLC9A3, SLC9A8, SLC9D1, SLCO3A1, SLCO4A1, SLF2, SLFN13, SLPI, SMAD2, SMAD3, SMAD4, SMARCA4, SMARCD2, SMC4, SMDT1, SMIM14, SMIM20, SMIM26, SMIM3, SMNDC1, SMOX, SMPD4, SMS, SNAP23, SNAPC3, SNAPC4, SNRK, SNRNP48, SNRNP70, SNTB1, SNTB2, SNW1, SNX10, SNX14, SNX16, SNX2, SNX20, SNX22, SNX27, SNX3, SNX32, SNX4, SNX5, SNX6, SOCS5, SOCS7, SON, SORCS2, SORL1, SOS1, SOS2, SOWAHD, SP100, SPACA6, SPART, SPAST, SPATA12, SPATC1, SPATS2, SPDYE16, SPG21, SPHK2, SPIN1, SPOP, SPRED2, SPRY2, SPRY4, SPTLC1, SPTLC2, SQLE, SRD5A1, SREBF1, SREK1, SRF, SRP14, SRPK2, SRPK3, SRRM2, SRRT, SRSF10, SRSF11, SRSF2, SRSF5, SRSF6, SRSF7, SSBP4, SSH3, SSR2, SSR4, ST13, ST3GAL1, ST3GAL4, ST6GAL1, ST7, STAC, STAG2, STAG3, STAMBPL1, STAT3, STAT5A, STAU2, STIM1, STING1, STK24, STK3, STK36, STK38, STK39, STN1, STOX2, STRBP, STRIP2, STT3A, STX12, STX2, STX6, STX7, STX8, STYXL1, SUCLA2, SUCLG1, SUCLG2, SUDS3, SUGT1, SULT1A1, SUMF2, SUMO2, SUPT3H, SURF1, SURF6, SYF2, SYNGAP1, SYS1, SYT11, SYTL1, SZT2, TAB2, TACC1, TADA2B, TAF12, TAF1A, TAF1C, TAF5, TAF7, TANK, TAOK3, TAP1, TARBP1, TARS1, TARS3, TASL, TASOR2, TATDN1, TAX1BP1, TBC1D1, TBC1D15, TBC1D22B, TBC1D23, TBC1D24, TBC1D2B, TBCA, TBCD, TBL1X, TBL1XR1, TBL2, TBL3, TC2N, TCAIM, TCERG1, TCF12, TCFL5, TCIRG1, TDG, TDRD3, TDRD9, TEAD3, TEDC1, TELO2, TENT2, TENT4B, TENT5C, TEPSIN, TERF2IP, TERT, TESMIN, TFE3, TFR2, TFRC, TGIF1, THAP11, THAP2, THAP3, THBS3, THEM4, THG1L, THOC7, THOP1, THRAP3, THYN1, TICRR, TIFA, TIMM23B, TIMM9, TIMP1, TIMP2, TIPARP, TKT, TLE2, TLE3, TLE4, TLK2, TLN2, TM2D3, TM7SF3, TM9SF2, TMBIM1, TMC6, TMC8, TMCO1, TMED3, TMED9, TMEM106C, TMEM120A, TMEM120B, TMEM121B, TMEM123, TMEM138, TMEM143, TMEM14C, TMEM170A, TMEM175, TMEM177, TMEM185B, TMEM201, TMEM219, TMEM230, TMEM242, TMEM259, TMEM263, TMEM38A, TMEM38B, TMEM39A, TMEM59, TMEM60, TMEM63C, TMEM68, TMEM79, TMEM86B, TMLHE, TMOD3, TMT1A, TMX4, TNF, TNFAIP1, TNFAIP3, TNFRSF10D, TNFRSF12A, TNFRSF13C, TNFRSF14, TNFSF10, TNIK, TNK1, TNKS, TNN, TNNT1, TNPO1, TNPO2, TNPO3, TNRC18, TOB2, TOE1, TOMM40, TOMM40L, TOMM7, TONSL, TOP1MT, TOP2A, TOR1B, TP53, TPBG, TPCN1, TPCN2, TPMT, TPP1, TPT1, TRA2B, TRABD, TRAF3IP2, TRAF3IP3, TRAF4, TRAIP, TRAPPC1, TRIB3, TRIM11, TRIM23, TRIM26, TRIM27, TRIM3, TRIM37, TRIM4, TRIM41, TRIM46, TRIM59, TRIM66, TRIM69, TRIM71, TRIP11, TRMT10C, TRMT1L, TRMT2A, TRMT6, TRMT61A, TSC22D1, TSC22D2, TSC22D3, TSLIG2, TSNARE1, TSPAN14, TSPAN32, TSPAN33, TSPAN5, TSPOAP1, TSR1, TTC27, TTC3, TTC31, TTC34, TTC7A, TTC9C, TTN, TTPAL, TUBD1, TUBGCP5, TUBGCP6, TUT7, TWNK, TWSG1, TXNDC12, TXNIP, TXNL1, TYRO3, TYW1, TYW3, U2AF1, U2SURP, UAP1L1, UBA52, UBAC2, UBALD1, UBALD2, UBAP1L, UBAP2L, UBE2A, UBE2C, UBE2G2, UBE2H, UBE2L6, UBE2R2, UBE4B, UBIAD1, UBQLN2, UBR2, UBXN1, UBXN11, UBXN2B, UBXN7, UBXN8, UCKL1, UFC1, UFSP2, UGP2, UHRF1, UIMC1, ULK3, UNC5C, UNG, UPF3B, UPP1, UQCRB, UQCRC2, UQCRH, URB1, URB2, URGCP, USF2, USO1, USP18, USP28, USP36, USP4, USP40, UST, UTP15, UTP20, UVSSA, UXT, VAMP4, VAMP8, VARS1, VARS2, VAT1, VAV3, VBP1, VCPIP1, VEGFA, VENTX, VIM, VIPAS39, VKORC1, VLDLR, VPS35, VPS37A, VPS4B, VPS54, VTI1B, VWCE, WAC, WASF2, WBP1L, WDR18, WDR41, WDR43, WDR47, WDR48, WDR6, WDR62, WDR73, WDR74, WDR81, WDR83OS, WDR90, WDSUB1, WDTC1, WHAMM, WIZ, WSB1, XPO4, XPOT, XRCC2, XRCC3, XRN2, XYLB, YEATS2, YIPF3, YIPF4, YJU2, YJU2B, YPEL2, YPEL5, YY1, ZBED11, ZBED8, ZBTB18, ZBTB24, ZBTB34, ZBTB41, ZBTB6, ZC3H15, ZC3H4, ZC3H6, ZCCHC7, ZCCHC9, ZDHHC20, ZDHHC8, ZER1, ZFAND3, ZFP1, ZFP41, ZFPM1, ZFYVE1, ZFYVE9, ZGPAT, ZGRF1, ZHX2, ZKSCAN1, ZKSCAN4, ZMAT2, ZMIZ2, ZMYM4, ZNF121, ZNF133, ZNF143, ZNF169, ZNF17, ZNF182, ZNF184, ZNF197, ZNF2, ZNF202, ZNF26, ZNF260, ZNF277, ZNF280C, ZNF316, ZNF324, ZNF324B, ZNF326, ZNF331, ZNF335, ZNF35, ZNF385A, ZNF426, ZNF436, ZNF444, ZNF449, ZNF451, ZNF469, ZNF529, ZNF530, ZNF548, ZNF551, ZNF552, ZNF581, ZNF587, ZNF587B, ZNF596, ZNF598, ZNF616, ZNF628, ZNF629, ZNF652, ZNF654, ZNF655, ZNF672, ZNF70, ZNF721, ZNF749, ZNF766, ZNF775, ZNF776, ZNF778, ZNF780A, ZNF789, ZNF830, ZNF850, ZNF92, ZNG1A, ZNRD2, ZRANB1, ZSCAN25, ZSCAN26, ZSCAN31, ZSCAN5A, ZSWIM3, ZYG11A, ZZZ3
